Paper: PMC9880519 (part 4 of 9)
Gene lists read by software from the paper's tables and supplementary files (Rummagene). Names were converted to human gene symbols, whatever the organism studied; row order is not kept.

Column: PUL2-13-e12191-s003.xlsx-Sheet1-Unnamed_253
Caption: their association with complicated COVID‐19 infection. The endophenotype‐associated genes can be found in File **S3**  Supporting information  Click here for additional data file
Genes (9): ALOX12 CEP164 COX8A CYP11B2 GNS MTHFD1 OXR1 STRN TTBK2

Column: PUL2-13-e12191-s003.xlsx-Sheet1-Unnamed_254
Caption: their association with complicated COVID‐19 infection. The endophenotype‐associated genes can be found in File **S3**  Supporting information  Click here for additional data file
Genes (9): AHR CD83 CHAC2 CHCHD4 CTSZ FCRL3 FUT3 GREM1 OGG1

Column: PUL2-13-e12191-s003.xlsx-Sheet1-Unnamed_255
Caption: their association with complicated COVID‐19 infection. The endophenotype‐associated genes can be found in File **S3**  Supporting information  Click here for additional data file
Genes (8): EDNRA F9 MGMT MSTN MYH15 OLR1 STAT5A TPI1

Column: PUL2-13-e12191-s003.xlsx-Sheet1-Unnamed_256
Caption: their association with complicated COVID‐19 infection. The endophenotype‐associated genes can be found in File **S3**  Supporting information  Click here for additional data file
Genes (8): CCL26 EGFR F10 FCN1 GALNT2 SERPINA5 SERPINE1 SFPQ

Column: PUL2-13-e12191-s003.xlsx-Sheet1-Unnamed_257
Caption: their association with complicated COVID‐19 infection. The endophenotype‐associated genes can be found in File **S3**  Supporting information  Click here for additional data file
Genes (9): AHSG AMACR CXCL1 FANCC KLHL24 NINJ2 PIK3R6 SLC16A9 SSTR2

Column: PUL2-13-e12191-s003.xlsx-Sheet1-Unnamed_258
Caption: their association with complicated COVID‐19 infection. The endophenotype‐associated genes can be found in File **S3**  Supporting information  Click here for additional data file
Genes (9): APOH CXCL2 CYP2E1 EEIG2 GLS2 NFE2L2 NME8 PIM2 PPIE

Column: PUL2-13-e12191-s003.xlsx-Sheet1-Unnamed_259
Caption: their association with complicated COVID‐19 infection. The endophenotype‐associated genes can be found in File **S3**  Supporting information  Click here for additional data file
Genes (9): CCDC88B CTSL CXCL3 CYP19A1 GNB1 IL2 NFKB1 PLOD1 UCN

Column: PUL2-13-e12191-s003.xlsx-Sheet1-Unnamed_260
Caption: their association with complicated COVID‐19 infection. The endophenotype‐associated genes can be found in File **S3**  Supporting information  Click here for additional data file
Genes (9): APOD BHMT2 CSF3 FGF8 GSK3B MMP3 MRPL35 PGLYRP3 VSIG4

Column: PUL2-13-e12191-s003.xlsx-Sheet1-Unnamed_261
Caption: their association with complicated COVID‐19 infection. The endophenotype‐associated genes can be found in File **S3**  Supporting information  Click here for additional data file
Genes (9): APEX1 CHRNA4 DAB2IP GLA GSTA1 HDAC5 INSIG1 NFKB1 PGLYRP4

Column: PUL2-13-e12191-s003.xlsx-Sheet1-Unnamed_262
Caption: their association with complicated COVID‐19 infection. The endophenotype‐associated genes can be found in File **S3**  Supporting information  Click here for additional data file
Genes (9): ADSS1 ALPL DUSP15 GJA5 IL12A JAK2 MMP8 ORM1 PRKACB

Column: PUL2-13-e12191-s003.xlsx-Sheet1-Unnamed_263
Caption: their association with complicated COVID‐19 infection. The endophenotype‐associated genes can be found in File **S3**  Supporting information  Click here for additional data file
Genes (9): FMC1 FUT2 HLA-C IL12B MMP12 MRPL37 NOX1 PDE8A PLXNA3

Column: PUL2-13-e12191-s003.xlsx-Sheet1-Unnamed_264
Caption: their association with complicated COVID‐19 infection. The endophenotype‐associated genes can be found in File **S3**  Supporting information  Click here for additional data file
Genes (9): C5AR2 CBL CFH CRYAB GCLM H3C14 KCNK1 LPA TLR9

Column: PUL2-13-e12191-s003.xlsx-Sheet1-Unnamed_265
Caption: their association with complicated COVID‐19 infection. The endophenotype‐associated genes can be found in File **S3**  Supporting information  Click here for additional data file
Genes (9): AGAP3 AQP4 ATRX CAPN1 FADS1 GNAS GPX3 PHB1 PSMD13

Column: PUL2-13-e12191-s003.xlsx-Sheet1-Unnamed_266
Caption: their association with complicated COVID‐19 infection. The endophenotype‐associated genes can be found in File **S3**  Supporting information  Click here for additional data file
Genes (9): ANKZF1 ELOVL2 FRMD5 FUT3 FXN IRAK1 KIR2DL3 KLK7 SCARA5

Column: PUL2-13-e12191-s003.xlsx-Sheet1-Unnamed_267
Caption: their association with complicated COVID‐19 infection. The endophenotype‐associated genes can be found in File **S3**  Supporting information  Click here for additional data file
Genes (9): CXCL10 FADS1 FGF5 FXN FYN GALNS GSTM1 GSTP1 ITGA2B

Column: PUL2-13-e12191-s003.xlsx-Sheet1-Unnamed_268
Caption: their association with complicated COVID‐19 infection. The endophenotype‐associated genes can be found in File **S3**  Supporting information  Click here for additional data file
Genes (9): ASRGL1 CXCR1 ECT2 FBXL5 FCAR GABPB1 ITGB1 MAP3K11 TRIM4

Column: PUL2-13-e12191-s003.xlsx-Sheet1-Unnamed_269
Caption: their association with complicated COVID‐19 infection. The endophenotype‐associated genes can be found in File **S3**  Supporting information  Click here for additional data file
Genes (9): CBS ENPEP ERCC3 IL6ST LCAT LEF1 NRG1 SAMM50 TRIM5

Column: PUL2-13-e12191-s003.xlsx-Sheet1-Unnamed_270
Caption: their association with complicated COVID‐19 infection. The endophenotype‐associated genes can be found in File **S3**  Supporting information  Click here for additional data file
Genes (9): COL1A1 DAAM1 EPHX2 HIF1A ICAM1 IGF1R MAP2K3 RBBP7 SLC3A2

Column: PUL2-13-e12191-s003.xlsx-Sheet1-Unnamed_271
Caption: their association with complicated COVID‐19 infection. The endophenotype‐associated genes can be found in File **S3**  Supporting information  Click here for additional data file
Genes (9): ADAM9 CAT F2RL2 H1-2 HLA-DQB1 IL1RAP LPIN1 PRAMEF15 PSMC3

Column: PUL2-13-e12191-s003.xlsx-Sheet1-Unnamed_272
Caption: their association with complicated COVID‐19 infection. The endophenotype‐associated genes can be found in File **S3**  Supporting information  Click here for additional data file
Genes (8): ANXA2 EZH2 HNF4A IKBKB NME5 PLCB1 SHC1 XDH

Column: PUL2-13-e12191-s003.xlsx-Sheet1-Unnamed_273
Caption: their association with complicated COVID‐19 infection. The endophenotype‐associated genes can be found in File **S3**  Supporting information  Click here for additional data file
Genes (9): ATP11A CDKN2B CEBPD HSPA1A IRF1 NDUFA6 PCNA PTPN6 TBXA2R

Column: PUL2-13-e12191-s003.xlsx-Sheet1-Unnamed_274
Caption: their association with complicated COVID‐19 infection. The endophenotype‐associated genes can be found in File **S3**  Supporting information  Click here for additional data file
Genes (9): CHAMP1 CLEC4M FMR1 FOXO3 HSD11B1 ID3 PLAU SOD2 TNFSF18

Column: PUL2-13-e12191-s003.xlsx-Sheet1-Unnamed_275
Caption: their association with complicated COVID‐19 infection. The endophenotype‐associated genes can be found in File **S3**  Supporting information  Click here for additional data file
Genes (9): BCAR1 FN1 HMGB1 IL23R KIR2DS2 LILRB3 MERTK NR1H3 PRNP

Column: PUL2-13-e12191-s003.xlsx-Sheet1-Unnamed_276
Caption: their association with complicated COVID‐19 infection. The endophenotype‐associated genes can be found in File **S3**  Supporting information  Click here for additional data file
Genes (9): CHI3L1 CSF1R EPO HMGCR NOL3 NR1H3 PIK3R5 PRKACG TMEM147

Column: PUL2-13-e12191-s003.xlsx-Sheet1-Unnamed_277
Caption: their association with complicated COVID‐19 infection. The endophenotype‐associated genes can be found in File **S3**  Supporting information  Click here for additional data file
Genes (9): CPE CYLD DAB2IP FPR2 FTCD HGF HNMT MAPK14 MEF2A

Column: PUL2-13-e12191-s003.xlsx-Sheet1-Unnamed_278
Caption: their association with complicated COVID‐19 infection. The endophenotype‐associated genes can be found in File **S3**  Supporting information  Click here for additional data file
Genes (9): CAMKK2 CYP2J2 ESR1 GMFG HTR2A IL17F QTRT1 RIGI SIGMAR1

Column: PUL2-13-e12191-s003.xlsx-Sheet1-Unnamed_279
Caption: their association with complicated COVID‐19 infection. The endophenotype‐associated genes can be found in File **S3**  Supporting information  Click here for additional data file
Genes (9): ALK CDKN2C CYP1B1 HLA-DRA LGALS3 MAPK13 SH3BP4 TC2N TRO

Column: PUL2-13-e12191-s003.xlsx-Sheet1-Unnamed_280
Caption: their association with complicated COVID‐19 infection. The endophenotype‐associated genes can be found in File **S3**  Supporting information  Click here for additional data file
Genes (9): ABL1 CDKN2B CR1 CYP17A1 DPEP1 EGLN1 HLA-DPB1 MAMDC2 PARP1

Column: PUL2-13-e12191-s003.xlsx-Sheet1-Unnamed_281
Caption: their association with complicated COVID‐19 infection. The endophenotype‐associated genes can be found in File **S3**  Supporting information  Click here for additional data file
Genes (9): CDKN2A CTSG EDNRB EGFR HIF1A ORAI1 PDGFD PLPP4 TRUB2

Column: PUL2-13-e12191-s003.xlsx-Sheet1-Unnamed_282
Caption: their association with complicated COVID‐19 infection. The endophenotype‐associated genes can be found in File **S3**  Supporting information  Click here for additional data file
Genes (9): AKT2 ASXL1 FABP1 GM2A GP1BA MAPK7 PKN1 PLG TSPAN18

Column: PUL2-13-e12191-s003.xlsx-Sheet1-Unnamed_283
Caption: their association with complicated COVID‐19 infection. The endophenotype‐associated genes can be found in File **S3**  Supporting information  Click here for additional data file
Genes (9): ALB CCDC85C DHFR F13B GSN IL17RA LTB NASP PRDX4

Column: PUL2-13-e12191-s003.xlsx-Sheet1-Unnamed_284
Caption: their association with complicated COVID‐19 infection. The endophenotype‐associated genes can be found in File **S3**  Supporting information  Click here for additional data file
Genes (9): AHCY ALDH1B1 CYP2J2 EFEMP2 F13A1 F8 IFNA8 PRKAA1 PRKRA

Column: PUL2-13-e12191-s003.xlsx-Sheet1-Unnamed_285
Caption: their association with complicated COVID‐19 infection. The endophenotype‐associated genes can be found in File **S3**  Supporting information  Click here for additional data file
Genes (9): CYP11B2 FABP2 FCGR3A HGF PLEKHA5 RGCC SHBG UCP3 XDH

Column: PUL2-13-e12191-s003.xlsx-Sheet1-Unnamed_286
Caption: their association with complicated COVID‐19 infection. The endophenotype‐associated genes can be found in File **S3**  Supporting information  Click here for additional data file
Genes (9): AQP1 CAD DENND11 FABP4 FANCC FGA PSME2 SKAP2 SREBF2

Column: PUL2-13-e12191-s003.xlsx-Sheet1-Unnamed_287
Caption: their association with complicated COVID‐19 infection. The endophenotype‐associated genes can be found in File **S3**  Supporting information  Click here for additional data file
Genes (9): CALM1 DSCC1 FLT1 KIT NPPB PTK2B RGS2 TNIP3 TPM1

Column: PUL2-13-e12191-s003.xlsx-Sheet1-Unnamed_288
Caption: their association with complicated COVID‐19 infection. The endophenotype‐associated genes can be found in File **S3**  Supporting information  Click here for additional data file
Genes (9): CD93 COL8A2 DUSP1 FCAR FOXO3 GNAO1 ROS1 RUNX1 SERPIND1

Column: PUL2-13-e12191-s003.xlsx-Sheet1-Unnamed_289
Caption: their association with complicated COVID‐19 infection. The endophenotype‐associated genes can be found in File **S3**  Supporting information  Click here for additional data file
Genes (9): BDNF BUB1 CBL CHUK FERRY3 NDUFS3 NR1H3 PHF3 UTS2R

Column: PUL2-13-e12191-s003.xlsx-Sheet1-Unnamed_290
Caption: their association with complicated COVID‐19 infection. The endophenotype‐associated genes can be found in File **S3**  Supporting information  Click here for additional data file
Genes (9): ANK2 BTK CHUK DPYSL4 OAS1 SCNN1B SRC VAMP8 ZC3H3

Column: PUL2-13-e12191-s003.xlsx-Sheet1-Unnamed_291
Caption: their association with complicated COVID‐19 infection. The endophenotype‐associated genes can be found in File **S3**  Supporting information  Click here for additional data file
Genes (9): AKR1C2 C3 CNR1 NR1I2 NUP205 PARVB PLA2R1 TIA1 UBQLN1

Column: PUL2-13-e12191-s003.xlsx-Sheet1-Unnamed_292
Caption: their association with complicated COVID‐19 infection. The endophenotype‐associated genes can be found in File **S3**  Supporting information  Click here for additional data file
Genes (9): AP3B1 APOE COMT HABP2 HEXB KIAA0040 MSRA PRC1 TNFRSF4

Column: PUL2-13-e12191-s003.xlsx-Sheet1-Unnamed_293
Caption: their association with complicated COVID‐19 infection. The endophenotype‐associated genes can be found in File **S3**  Supporting information  Click here for additional data file
Genes (9): CDK19 CRHR2 FAM228A HBB KL RNASE3 SELENOS THBS4 TNFRSF21

Column: PUL2-13-e12191-s003.xlsx-Sheet1-Unnamed_294
Caption: their association with complicated COVID‐19 infection. The endophenotype‐associated genes can be found in File **S3**  Supporting information  Click here for additional data file
Genes (9): ADAMTS1 CD276 CR1 FABP5 FUNDC2 HCK REG3A TREX1 TYMS

Column: PUL2-13-e12191-s003.xlsx-Sheet1-Unnamed_295
Caption: their association with complicated COVID‐19 infection. The endophenotype‐associated genes can be found in File **S3**  Supporting information  Click here for additional data file
Genes (9): ABCG1 CAD CFH ERCC1 IL38 NCK2 NCOA6 P4HA2 TNFRSF1A

Column: PUL2-13-e12191-s003.xlsx-Sheet1-Unnamed_296
Caption: their association with complicated COVID‐19 infection. The endophenotype‐associated genes can be found in File **S3**  Supporting information  Click here for additional data file
Genes (9): ARHGEF10 BNIP3 CD209 GSTT2B MID2 MTCP1 PDGFD SNAI2 THBD

Column: PUL2-13-e12191-s003.xlsx-Sheet1-Unnamed_297
Caption: their association with complicated COVID‐19 infection. The endophenotype‐associated genes can be found in File **S3**  Supporting information  Click here for additional data file
Genes (9): ADAM33 GPR84 HIF1A KAT6B KIFAP3 PGR PML STC1 UCP2

Column: PUL2-13-e12191-s003.xlsx-Sheet1-Unnamed_298
Caption: their association with complicated COVID‐19 infection. The endophenotype‐associated genes can be found in File **S3**  Supporting information  Click here for additional data file
Genes (9): AMPD3 ATP1B1 CASP1 FGD6 HLA-E NACC2 PTH SPHK1 TYK2

Column: PUL2-13-e12191-s003.xlsx-Sheet1-Unnamed_299
Caption: their association with complicated COVID‐19 infection. The endophenotype‐associated genes can be found in File **S3**  Supporting information  Click here for additional data file
Genes (9): BUD13 CBS EBF2 HSPA1A PNKP SAA1 SPRY1 TMT1A TOMM34

Column: PUL2-13-e12191-s003.xlsx-Sheet1-Unnamed_300
Caption: their association with complicated COVID‐19 infection. The endophenotype‐associated genes can be found in File **S3**  Supporting information  Click here for additional data file
Genes (9): CAMK2A EFEMP1 HP HPRT1 ORMDL3 PCK1 PSME2 SAA2 SIN3A

Column: PUL2-13-e12191-s003.xlsx-Sheet1-Unnamed_301
Caption: their association with complicated COVID‐19 infection. The endophenotype‐associated genes can be found in File **S3**  Supporting information  Click here for additional data file
Genes (9): CD36 HPS1 PDGFRB PHLPP1 PLTP PNP RGS1 RGS7 ST3GAL4

Column: PUL2-13-e12191-s003.xlsx-Sheet1-Unnamed_302
Caption: their association with complicated COVID‐19 infection. The endophenotype‐associated genes can be found in File **S3**  Supporting information  Click here for additional data file
Genes (9): ATXN7L1 BDKRB2 COL18A1 HMOX1 IL5 MUL1 PSMB9 PTGES TLR9

Column: PUL2-13-e12191-s003.xlsx-Sheet1-Unnamed_303
Caption: their association with complicated COVID‐19 infection. The endophenotype‐associated genes can be found in File **S3**  Supporting information  Click here for additional data file
Genes (9): ANKRD50 GPR37 HAMP IL2RA ITCH PLA2G2A PTGER2 SERTAD1 STAT1

Column: PUL2-13-e12191-s003.xlsx-Sheet1-Unnamed_304
Caption: their association with complicated COVID‐19 infection. The endophenotype‐associated genes can be found in File **S3**  Supporting information  Click here for additional data file
Genes (9): ACE2 CCL8 COL3A1 FABP1 FGF14 GPX7 IGF1 MSR1 SLC25A35

Column: PUL2-13-e12191-s003.xlsx-Sheet1-Unnamed_305
Caption: their association with complicated COVID‐19 infection. The endophenotype‐associated genes can be found in File **S3**  Supporting information  Click here for additional data file
Genes (9): COPZ1 DHRS2 IFNGR2 IMPDH1 ITPRID2 NOS1 PIK3CA SLC6A4 TLR9

Column: PUL2-13-e12191-s003.xlsx-Sheet1-Unnamed_306
Caption: their association with complicated COVID‐19 infection. The endophenotype‐associated genes can be found in File **S3**  Supporting information  Click here for additional data file
Genes (9): CAT COL2A1 FNBP4 HTRA1 IKBKB NPPB PDCD2 PLAU SLC22A4

Column: PUL2-13-e12191-s003.xlsx-Sheet1-Unnamed_307
Caption: their association with complicated COVID‐19 infection. The endophenotype‐associated genes can be found in File **S3**  Supporting information  Click here for additional data file
Genes (9): ATP2B1 BHMT BMAL1 COL1A1 EPS15 IGF1R IL23A ITPR3 TNKS

Column: PUL2-13-e12191-s003.xlsx-Sheet1-Unnamed_308
Caption: their association with complicated COVID‐19 infection. The endophenotype‐associated genes can be found in File **S3**  Supporting information  Click here for additional data file
Genes (9): ABCG8 C4BPA HSPA1L LEP LRRC7 NCF4 NID2 PDGFRA PELI1

Column: PUL2-13-e12191-s003.xlsx-Sheet1-Unnamed_309
Caption: their association with complicated COVID‐19 infection. The endophenotype‐associated genes can be found in File **S3**  Supporting information  Click here for additional data file
Genes (9): ATRN BAIAP2 BRCC3 HSPA5 LGALS2 MST1R MTHFD1 RRP9 TP53

Column: PUL2-13-e12191-s003.xlsx-Sheet1-Unnamed_310
Caption: their association with complicated COVID‐19 infection. The endophenotype‐associated genes can be found in File **S3**  Supporting information  Click here for additional data file
Genes (9): ACAT2 CSTPP1 CYBB GLB1L HTR2A MSR1 SLC11A1 SYNCRIP VTN

Column: PUL2-13-e12191-s003.xlsx-Sheet1-Unnamed_311
Caption: their association with complicated COVID‐19 infection. The endophenotype‐associated genes can be found in File **S3**  Supporting information  Click here for additional data file
Genes (9): APOB CD164 GRK4 KNG1 LCN2 MECOM PTGES2 TNFRSF11B WT1

Column: PUL2-13-e12191-s003.xlsx-Sheet1-Unnamed_312
Caption: their association with complicated COVID‐19 infection. The endophenotype‐associated genes can be found in File **S3**  Supporting information  Click here for additional data file
Genes (9): ABCA1 ANK2 CD160 CDC42 IFNA17 MSRB3 OLR1 SMAD3 TCF7L2

Column: PUL2-13-e12191-s003.xlsx-Sheet1-Unnamed_313
Caption: their association with complicated COVID‐19 infection. The endophenotype‐associated genes can be found in File **S3**  Supporting information  Click here for additional data file
Genes (9): ACAA1 ACVR1B HIC1 IFNAR1 LGI1 MEF2C NPY SIRT2 TLR2

Column: PUL2-13-e12191-s003.xlsx-Sheet1-Unnamed_314
Caption: their association with complicated COVID‐19 infection. The endophenotype‐associated genes can be found in File **S3**  Supporting information  Click here for additional data file
Genes (9): ADORA2A CNOT8 IFNAR2 IL22 MEFV S100A7 SELENOS TERT TRPM3

Column: PUL2-13-e12191-s003.xlsx-Sheet1-Unnamed_315
Caption: their association with complicated COVID‐19 infection. The endophenotype‐associated genes can be found in File **S3**  Supporting information  Click here for additional data file
Genes (9): ACADM AK3 FCAR GBGT1 GPC4 MEF2A MMP2 NFKBIB SRI

Column: PUL2-13-e12191-s003.xlsx-Sheet1-Unnamed_316
Caption: their association with complicated COVID‐19 infection. The endophenotype‐associated genes can be found in File **S3**  Supporting information  Click here for additional data file
Genes (9): ABCB9 ALDH2 APOC1 CD53 CX3CR1 LTB MMP3 PLAUR SREBF2

Column: PUL2-13-e12191-s003.xlsx-Sheet1-Unnamed_317
Caption: their association with complicated COVID‐19 infection. The endophenotype‐associated genes can be found in File **S3**  Supporting information  Click here for additional data file
Genes (9): APOD BRCA2 DDX20 FOLH1 IFI27 LRP5 MUC5AC PGR VRK2

Column: PUL2-13-e12191-s003.xlsx-Sheet1-Unnamed_318
Caption: their association with complicated COVID‐19 infection. The endophenotype‐associated genes can be found in File **S3**  Supporting information  Click here for additional data file
Genes (9): ATP2C1 FRAT2 IFIT1 LRP2 POMC SOD3 STAT3 SURF4 THBS1

Column: PUL2-13-e12191-s003.xlsx-Sheet1-Unnamed_319
Caption: their association with complicated COVID‐19 infection. The endophenotype‐associated genes can be found in File **S3**  Supporting information  Click here for additional data file
Genes (9): AXL ERCC1 IFNA1 IRS2 LBP LRP4 PLA2G2A PON2 STAT4

Column: PUL2-13-e12191-s003.xlsx-Sheet1-Unnamed_320
Caption: their association with complicated COVID‐19 infection. The endophenotype‐associated genes can be found in File **S3**  Supporting information  Click here for additional data file
Genes (9): B3GALT4 CX3CL1 DNAJA3 EXO1 IFNA10 LLGL2 NAALADL2 PRKD1 SULT1A2

Column: PUL2-13-e12191-s003.xlsx-Sheet1-Unnamed_321
Caption: their association with complicated COVID‐19 infection. The endophenotype‐associated genes can be found in File **S3**  Supporting information  Click here for additional data file
Genes (9): BACE2 CCL4 DEFB104A ERN1 MTNR1B STRN TNFAIP6 TSLIG3A XRCC1

Column: PUL2-13-e12191-s003.xlsx-Sheet1-Unnamed_322
Caption: their association with complicated COVID‐19 infection. The endophenotype‐associated genes can be found in File **S3**  Supporting information  Click here for additional data file
Genes (9): ATF4 BCL6 ILF2 MAPK14 OGG1 SOD1 SULT1A1 SYF2 YEATS4

Column: PUL2-13-e12191-s003.xlsx-Sheet1-Unnamed_323
Caption: their association with complicated COVID‐19 infection. The endophenotype‐associated genes can be found in File **S3**  Supporting information  Click here for additional data file
Genes (9): ADAM17 BGN CREG1 CSK MS4A2 PNP SDC1 SLC22A5 TRPC4AP

Column: PUL2-13-e12191-s003.xlsx-Sheet1-Unnamed_324
Caption: their association with complicated COVID‐19 infection. The endophenotype‐associated genes can be found in File **S3**  Supporting information  Click here for additional data file
Genes (9): APEX1 BNIP3L BRCA1 CPT1A EGFL7 IL32 NNMT PTGER2 TLR4

Column: PUL2-13-e12191-s003.xlsx-Sheet1-Unnamed_325
Caption: their association with complicated COVID‐19 infection. The endophenotype‐associated genes can be found in File **S3**  Supporting information  Click here for additional data file
Genes (9): CASK GSKIP IER2 IGLL5 MEGF10 NFKBIA PSMA6 SLC22A1 TICAM1

Column: PUL2-13-e12191-s003.xlsx-Sheet1-Unnamed_326
Caption: their association with complicated COVID‐19 infection. The endophenotype‐associated genes can be found in File **S3**  Supporting information  Click here for additional data file
Genes (9): ADAMTS13 CCNG2 CST3 GSS LYN NFE2L2 NLRC4 TBXAS1 TNFRSF1B

Column: PUL2-13-e12191-s003.xlsx-Sheet1-Unnamed_327
Caption: their association with complicated COVID‐19 infection. The endophenotype‐associated genes can be found in File **S3**  Supporting information  Click here for additional data file
Genes (9): ATM CACFD1 CDH2 CTSB HNF1A MTR PTPRN REL YES1

Column: PUL2-13-e12191-s003.xlsx-Sheet1-Unnamed_328
Caption: their association with complicated COVID‐19 infection. The endophenotype‐associated genes can be found in File **S3**  Supporting information  Click here for additional data file
Genes (9): CDKN1C CYBB CYGB IL5RA KRT4 MT2A PRKCH TBX15 TNFSF15

Column: PUL2-13-e12191-s003.xlsx-Sheet1-Unnamed_329
Caption: their association with complicated COVID‐19 infection. The endophenotype‐associated genes can be found in File **S3**  Supporting information  Click here for additional data file
Genes (9): ADRB1 CHRM3 CHST1 DDR2 NR1H4 PRDX1 SNX19 TLR3 VCAM1

Column: PUL2-13-e12191-s003.xlsx-Sheet1-Unnamed_330
Caption: their association with complicated COVID‐19 infection. The endophenotype‐associated genes can be found in File **S3**  Supporting information  Click here for additional data file
Genes (9): COL18A1 CYP1A2 JUN MGLL MTHFD1 PLCL2 PSMB5 TLR1 TNFRSF8

Column: PUL2-13-e12191-s003.xlsx-Sheet1-Unnamed_331
Caption: their association with complicated COVID‐19 infection. The endophenotype‐associated genes can be found in File **S3**  Supporting information  Click here for additional data file
Genes (9): COL1A2 CYP2A6 FABP3 KL MVK NOX1 PCMTD1 TCF21 TRIM35

Column: PUL2-13-e12191-s003.xlsx-Sheet1-Unnamed_332
Caption: their association with complicated COVID‐19 infection. The endophenotype‐associated genes can be found in File **S3**  Supporting information  Click here for additional data file
Genes (9): ADRB3 ALS2 COL9A1 HSP90AA1 IL18R1 MMP8 SACK1D TCN1 TSEN15

Column: PUL2-13-e12191-s003.xlsx-Sheet1-Unnamed_333
Caption: their association with complicated COVID‐19 infection. The endophenotype‐associated genes can be found in File **S3**  Supporting information  Click here for additional data file
Genes (9): CREB3L2 CYP2B6 FLT3LG IL33 KDM6B MRC1 NR3C2 TGFBR1 TMPRSS11D

Column: PUL2-13-e12191-s003.xlsx-Sheet1-Unnamed_334
Caption: their association with complicated COVID‐19 infection. The endophenotype‐associated genes can be found in File **S3**  Supporting information  Click here for additional data file
Genes (9): CUBN CYP2C9 MMP8 NOX5 NR1D1 PTPRJ SOCS3 TGFBR2 ZCWPW1

Column: PUL2-13-e12191-s003.xlsx-Sheet1-Unnamed_335
Caption: their association with complicated COVID‐19 infection. The endophenotype‐associated genes can be found in File **S3**  Supporting information  Click here for additional data file
Genes (9): CDH1 CX3CL1 DPP4 EDEM2 IQGAP2 NAA35 PDCD1LG2 PDK2 XBP1

Column: PUL2-13-e12191-s003.xlsx-Sheet1-Unnamed_336
Caption: their association with complicated COVID‐19 infection. The endophenotype‐associated genes can be found in File **S3**  Supporting information  Click here for additional data file
Genes (9): CXCR4 DRD2 LAT2 PDK1 SAMSN1 SOX6 TC2N TRAF6 VEGFC

Column: PUL2-13-e12191-s003.xlsx-Sheet1-Unnamed_337
Caption: their association with complicated COVID‐19 infection. The endophenotype‐associated genes can be found in File **S3**  Supporting information  Click here for additional data file
Genes (9): ADIPOR2 CDKAL1 DIAPH2 DRD4 PSMC3 TRPM2 TYK2 UCP3 VEGFB

Column: PUL2-13-e12191-s003.xlsx-Sheet1-Unnamed_338
Caption: their association with complicated COVID‐19 infection. The endophenotype‐associated genes can be found in File **S3**  Supporting information  Click here for additional data file
Genes (9): ATOX1 BRD7 CRH DKK3 DLC1 JAG1 PML PRKCH TYRO3

Column: PUL2-13-e12191-s003.xlsx-Sheet1-Unnamed_339
Caption: their association with complicated COVID‐19 infection. The endophenotype‐associated genes can be found in File **S3**  Supporting information  Click here for additional data file
Genes (9): APOM CALCOCO2 COL3A1 DSC2 EDN1 HSPB1 SPINT2 TBC1D5 UTY

Column: PUL2-13-e12191-s003.xlsx-Sheet1-Unnamed_340
Caption: their association with complicated COVID‐19 infection. The endophenotype‐associated genes can be found in File **S3**  Supporting information  Click here for additional data file
Genes (9): ADH1B CLK1 DSG2 ENO2 NR1H3 NUDT1 PNPLA2 RELN TNFAIP3
